Paper: PMC11564703
Source: Rummagene, which extracts columns of genes from supplementary tables. Genes are given as human symbols even where the study used another organism, and not in the table's order.

Column: 41419_2024_7159_MOESM1_ESM.pdf-3-Table_S1_Primers_list
Genes (43): PLA2G4B PDK1 PNPLA1 GPX1 GSTP1 ARHGAP24 SIRT1 PLA2G1B SIRT6 PLAAT3 ACACA GGT5 G6PD SIRT7 PKM CS GGT7 PDK3 GPX2 HK2 SIRT2 TBP FASN MDH2 MDH1 GGT1 SIRT5 NAMPT PLA2G4A SIRT3 GGT6 PDK4 OPLAH PFKFB3 ACLY GCLC ACACB GSR PDK2 SIRT4 PLA2G6 GSS PGD
